Paper: PMC5632494
Gene lists read by software from the paper's tables and supplementary files (Rummagene). Names were converted to human gene symbols, whatever the organism studied; row order is not kept.

Column: BMRI2017-2592496.nxml--Soluble_factor_pg_10
Caption: overproduction of such angiogenic agents as EGF, FGF2, GRO-1, HGF, IL-8, MCP-1, and VEGF (**Table 1**)  Concentration of soluble proangiogenic agents in conditioned medium harvested from endothelial cells exposed to benign peritoneal ascites and to malignant ascites from patients with clear cell, endometrioid, serous, and undifferentiated ovarian cancerClear cellEGFFGF2GRO-1HGFIL-8MCP-1VEGF
Genes (5): CCL2 EGF FGF2 HGF VEGFA
